Source: Rummagene, which extracts columns of genes from supplementary tables. Genes are given as human symbols even where the study used another organism, and not in the table's order.

Genes (8): SOCS3, TBP, RPS6KA2, VMP1, SBNO2, CFI, CDC42BPB, ARHGEF3
Column: ibd-20-1784-s003.docx-0-Supplemental_Digital_Content_3_Primer_sequences
Caption: SUPPLEMENTARY MATERIAL

Genes (5): RPS6KA2, MYO1E, GGT6, ARHGEF3, VMP1
Column: ibd-20-1784-s004.docx-0-Supplemental_Digital_Content_4_Illumina_450k_probes_with_FDR_adjusted_p_values_in_the_pediatric_discovery_cohort_3
Caption: SUPPLEMENTARY MATERIAL

Paper: PMC4736293
